Gene lists read by software from the paper's tables and supplementary files (Rummagene). Names were converted to human gene symbols, whatever the organism studied; row order is not kept.

Genes (810): ABCA12, ABCC2, ABCG2, ACAP1, ACAT2, ACOT11, ACP3, ACTA2, ADAT2, ADCY3, ADCY7, ADH7, ADM, ADM2, ADRA2B, AFF1, AGPAT5, AHNAK2, AK4, AKR1B1, AKR1B10, AKR1C1, AKR1C2, AKR1C3, ALDH1L2, ALDH3A1, ALDH3A2, ALDH3B1, ALOX15B, AMD1, ANLN, ANO1, ANP32E, AOC2, APOBEC3B, APOL4, AQP3, AQP5, AR, ARHGAP10, ARHGAP11A, ARHGAP11B, ARHGAP23, ARHGEF39, ARSJ, ASF1B, ASPM, ASTN2, ATAD2, ATAD3B, ATAD5, ATF3, ATP6V0A4, ATP8B2, ATRIP, AUNIP, AURKA, AURKB, AUTS2, AVPI1, AXL, BAMBI, BARX2, BBC3, BCAS4, BCL2L11, BCL2L12, BEST1, BIRC5, BLM, BLMH, BMAL1, BNC1, BOLA2B, BORA, BPIFB2, BRCA1, BRIP1, BRIX1, BRME1, BST1, BUB1, BUB1B, C12orf75, C12orf76, C18orf54, C1QTNF1, C2CD4A, C5, C5orf34, CA12, CABYR, CACNA1D, CACNB1, CAD, CAPN13, CAPN14, CAPS, CAV1, CAVIN1, CAVIN3, CBS, CCBE1, CCDC15, CCDC3, CCDC86, CCL20, CCL28, CCNA1, CCNA2, CCNB1, CCNB2, CCNE1, CCNE2, CCNF, CD164L2, CD68, CD79A, CD83, CDC20, CDC25A, CDC25B, CDC25C, CDC45, CDC6, CDC7, CDCA2, CDCA3, CDCA4, CDCA5, CDCA7, CDCA7L, CDCA8, CDH13, CDH26, CDIP1, CDK1, CDK2, CDK5R2, CDKN1A, CDKN1C, CDKN2C, CDKN3, CDT1, CEMIP, CENPA, CENPE, CENPF, CENPH, CENPI, CENPK, CENPL, CENPM, CENPN, CENPO, CENPU, CENPW, CEP135, CEP55, CEP78, CGAS, CHAC1, CHAC2, CHAF1A, CHAF1B, CHDH, CHEK1, CHRNA5, CHTF18, CIP2A, CKAP2, CKAP2L, CKMT1A, CKS1B, CKS2, CLBA1, CLMB, CLSPN, CMBL, CMSS1, CNTLN, CNTN1, CNTNAP1, COL16A1, COQ2, COX6B2, CRCT1, CREBRF, CSRP2, CTH, CTHRC1, CTNNAL1, CTPS1, CTSS, CX3CL1, CXCL1, CXCL2, CXCL5, CXCL6, CYFIP2, CYP1A1, CYP27B1, CYP2A13, CYP4B1, CYP4F11, CYP4F3, CYRIA, DBF4, DBF4B, DBP, DCLRE1B, DDIAS, DDIT3, DDX11, DDX39A, DEK, DEPDC1, DEPDC1B, DHFR, DHODH, DHRSX, DIAPH3, DLGAP5, DNA2, DNAH2, DNAH3, DNAJB4, DNAJC9, DNMT1, DOC2B, DPY19L1, DPYSL3, DSCC1, DSN1, DTL, DTYMK, DUS4L-BCAP29, DUSP1, DUSP5, DUT, DYNC2I2, E2F1, E2F2, E2F8, ECT2, EDA2R, EDNRA, EFCAB5, EFS, EME1, EMG1, EMP3, EPB41L2, EPHX1, ERCC6L, ESCO2, ESPL1, ETV1, EXO1, EXOSC9, EZH2, FABP5, FAF1, FAM111B, FAM181A, FANCA, FANCB, FANCD2, FANCI, FARSB, FBL, FBXL20, FBXO27, FBXO32, FBXO5, FEN1, FER1L6, FEZ1, FGF11, FGFBP1, FHOD3, FIGNL1, FIRRM, FJX1, FKBP5, FLCN, FLG, FNIP2, FOXM1, FOXO4, FST, FTH1, FTL, FUS, FUT4, G6PD, GADD45A, GARIN1A, GAS2L3, GAS6, GASK1B, GCLC, GCLM, GDF15, GEM, GINS1, GINS2, GINS3, GINS4, GIPC2, GJB2, GJB6, GLIPR1, GLYCTK, GMNN, GPSM2, GPX2, GSTM3, GTF2H2, GTSE1, GULP1, H1-2, H2AC13, H2AX, H2AZ1, H2BC5, H4C8, HAP1, HAS2, HAS3, HASPIN, HAT1, HAUS5, HAUS8, HELLS, HES5, HJURP, HLA-DRA, HMGA2, HMGB1, HMGB2, HMGCS1, HMGN2, HMMR, HMOX1, HNRNPA1, HNRNPA1L3, HPRT1, HROB, HSP90B1, HTD2, HTR1D, ID3, IDO1, IER3, IFITM2, IFRD1, IFT122, IGF2BP1, IGFBP3, IGFBP4, IGIP, IGSF9, IL27RA, IL32, INCENP, INHBA, INKA1, INKA2, INPP5D, IQGAP3, IRS2, ITGB3BP, ITPR1, IVL, IYD, KDR, KHK, KIF11, KIF14, KIF15, KIF18A, KIF18B, KIF20A, KIF20B, KIF22, KIF23, KIF2C, KIF4A, KIFC1, KIRREL1, KLHL13, KLK13, KNL1, KNSTRN, KNTC1, KPNA2, KRT14, KRT16, LARGE2, LBH, LDHA, LGALS1, LGI3, LIG1, LIN9, LIPG, LMNB1, LMNB2, LOC102724560, LOXL1, LOXL2, LPAR3, LPP, LRATD1, LRP8, LRR1, LRRC8C, LRRCC1, LTB4R2, LURAP1L, LY6D, LYAR, LYPD6, LZTS1, MAB21L3, MAD2L1, MAF, MAFG, MAGI2, MAMDC2, MAP2, MAP3K20, MARK4, MATN2, MCM10, MCM2, MCM3, MCM4, MCM5, MCM6, MCM7, MCM8, MCOLN2, MDC1, MDGA1, MDM2, ME1, MELK, MERTK, MEST, METTL1, METTL27, MFSD2A, MGAM, MIS18A, MKI67, MMD, MMP1, MPP2, MSH2, MST1R, MSTO1, MT1E, MT2A, MTARC1, MTBP, MTFR2, MUC5B, MXD1, MXD3, MYB, MYBL1, MYBL2, MYL9, MYO19, MZT1, NAMPT, NASP, NBEA, NCAPD3, NCAPG, NCAPG2, NCAPH, NDC1, NDC80, NDRG4, NEFL, NEIL3, NEK2, NEMP2, NFAM1, NGFR, NIPAL1, NOL4L, NOL9, NOP56, NOPCHAP1, NOS1, NPFFR2, NPM3, NPNT, NQO1, NR1D1, NRGN, NRM, NSD2, NT5DC3, NTAQ1, NTSR1, NUDT1, NUDT11, NUF2, NUSAP1, OAS3, ODF2, OIP5, OLR1, ORC1, ORC6, OSGIN1, OXTR, PADI3, PAICS, PANX2, PAQR5, PARPBP, PBK, PCK2, PCLAF, PCSK4, PCSK9, PDE10A, PDE6B, PDLIM2, PDPN, PDSS1, PELI2, PFAS, PGD, PGF, PHEX, PHF19, PIF1, PIGW, PIM1, PIMREG, PKDCC, PKMYT1, PLEK2, PLEKHA4, PLEKHG4B, PLEKHS1, PLIN4, PLK1, PLK4, PLP2, PMF1-BGLAP, POC1A, POGLUT3, POLA1, POLA2, POLD1, POLD3, POLE2, POLH, POLQ, POLR1E, POLR1G, PPP1R15A, PPP1R16B, PRC1, PRDM1, PRIM1, PRKN, PROB1, PROM1, PRR11, PRTFDC1, PSAT1, PSIP1, PSMC3IP, PSRC1, PTCHD4, PTGR1, PTMS, PTPRE, PTPRH, PTPRM, PTTG1, PUS7, PYCR3, RAB26, RACGAP1, RAD51, RAD51AP1, RAD54B, RAD54L, RAN, RANBP1, RARRES1, RBBP8, RBL1, RBM3, RDH10, RECQL4, RENBP, RFC2, RFC3, RFC4, RFC5, RFLNB, RGPD6, RICTOR, RILPL1, RIMKLA, RIMKLB, RIT1, RMI2, RNASE7, RNASEH2A, RNF122, RNF223, RPL10A, RPL22L1, RPL3, RPL39L, RPTN, RRAGD, RRM1, RRM2, RRM2B, RUMY2, S100A2, S100A3, S100A8, SAAL1, SACK1D, SAPCD2, SCARA3, SCNN1D, SDF2L1, SELL, SEMA3B, SERPINB11, SERPINB4, SESN2, SFR1, SGO1, SGO2, SH2D5, SHCBP1, SHISA4, SKA1, SKA3, SKP2, SLC16A14, SLC29A1, SLC35F2, SLC39A8, SLC43A3, SLC52A3, SLC6A11, SLC7A11, SLC7A4, SLC9B2, SLFN11, SLFN13, SLURP2, SMARCD3, SMC1A, SMC2, SMC4, SMIM10L2A, SMIM8, SMTN, SNCA, SNRNP25, SNRPA, SNX10, SOX7, SPACA6, SPAG5, SPC24, SPC25, SPDL1, SPIN4, SPINK5, SPNS2, SPRR2D, SQSTM1, SRCIN1, SRSF1, SRSF2, SRSF3, SRSF6, SRSF7, SRXN1, STC2, STIL, STMN1, SUV39H1, SYT11, TACC3, TALDO1, TCF19, TCF7, TCOF1, TCP11L2, TEDC1, TFRC, THAP2, THBS1, THEMIS2, THNSL2, THOP1, TICRR, TIMELESS, TIPE1, TIPIN, TK1, TKT, TMEM106B, TMEM132B, TMEM220, TMEM225B, TMEM260, TMEM35A, TMEM52B, TMEM97, TMPO, TMPRSS4, TNC, TNFRSF10C, TNFRSF6B, TNFRSF9, TNFSF9, TNS4, TOGARAM1, TOMM40, TONSL, TOP2A, TP63, TPX2, TRAF1, TRAIP, TRIB3, TRIM47, TRIM59, TRIM65, TRIM7, TRIM73, TRIP13, TROAP, TSPAN7, TTC27, TTC28, TTK, TUBA1B, TUBA1C, TUBA4A, TUBB, TUBB4B, TXNRD1, TYMS, UACA, UBE2C, UBE2S, UBE2T, UGT8, UHRF1, ULBP1, URB2, USP1, VLDLR, VRK1, VSNL1, VSTM5, WDHD1, WDR4, WDR62, WDR76, WNT5A, XAF1, XRCC2, XRCC3, ZBED2, ZC3H6, ZFHX2, ZFP90, ZGRF1, ZMAT3, ZNF10, ZNF135, ZNF175, ZNF296, ZNF367, ZNF382, ZNF497, ZNF548, ZNF616, ZNF66, ZNF667, ZNF674, ZNF695, ZNF782, ZNRF3, ZSCAN2, ZWILCH, ZWINT
Column: mmc4.xlsx-Female_Differential_Expression-ENSEMBL

Genes (816): ABCA12, ABCC2, ABCG2, ACAP1, ACAT2, ACOT11, ACP3, ACTA2, ADAT2, ADCY3, ADCY7, ADH7, ADM, ADM2, ADRA2B, AFF1, AGPAT5, AHNAK2, AK4, AKR1B1, AKR1B10, AKR1C1, AKR1C2, AKR1C3, ALDH1L2, ALDH3A1, ALDH3A2, ALDH3B1, ALOX15B, AMD1, ANLN, ANO1, ANP32E, AOC2, APOBEC3B, APOL4, AQP3, AQP5, AR, ARHGAP10, ARHGAP11A, ARHGAP11B, ARHGAP23, ARHGEF39, ARSJ, ASF1B, ASPM, ASTN2, ATAD2, ATAD3B, ATAD5, ATF3, ATP6V0A4, ATP8B2, ATRIP, AUNIP, AURKA, AURKB, AUTS2, AVPI1, AXL, BAMBI, BARX2, BBC3, BCAS4, BCL2L11, BCL2L12, BEST1, BIRC5, BLM, BLMH, BMAL1, BNC1, BOLA2B, BORA, BPIFB2, BRCA1, BRIP1, BRIX1, BRME1, BST1, BUB1, BUB1B, C12orf75, C12orf76, C18orf54, C1QTNF1, C2CD4A, C5, C5orf34, CA12, CABYR, CACNA1D, CACNB1, CAD, CAPN13, CAPN14, CAPS, CAV1, CAVIN1, CAVIN3, CBS, CCBE1, CCDC15, CCDC3, CCDC86, CCL20, CCL28, CCNA1, CCNA2, CCNB1, CCNB2, CCNE1, CCNE2, CCNF, CD164L2, CD68, CD79A, CD83, CDC20, CDC25A, CDC25B, CDC25C, CDC45, CDC6, CDC7, CDCA2, CDCA3, CDCA4, CDCA5, CDCA7, CDCA7L, CDCA8, CDH13, CDH26, CDIP1, CDK1, CDK2, CDK5R2, CDKN1A, CDKN1C, CDKN2C, CDKN3, CDT1, CEMIP, CENPA, CENPE, CENPF, CENPH, CENPI, CENPK, CENPL, CENPM, CENPN, CENPO, CENPU, CENPW, CEP135, CEP55, CEP78, CGAS, CHAC1, CHAC2, CHAF1A, CHAF1B, CHDH, CHEK1, CHRNA5, CHTF18, CIP2A, CKAP2, CKAP2L, CKMT1A, CKS1B, CKS2, CLBA1, CLMB, CLSPN, CMBL, CMSS1, CNTLN, CNTN1, CNTNAP1, COL16A1, COQ2, COX6B2, CRCT1, CREBRF, CSRP2, CTH, CTHRC1, CTNNAL1, CTPS1, CTSS, CX3CL1, CXCL1, CXCL2, CXCL5, CXCL6, CYFIP2, CYP1A1, CYP27B1, CYP2A13, CYP4B1, CYP4F11, CYP4F3, CYRIA, DBF4, DBF4B, DBP, DCLRE1B, DDIAS, DDIT3, DDX11, DDX39A, DEK, DEPDC1, DEPDC1B, DHFR, DHODH, DHRSX, DIAPH3, DLGAP5, DNA2, DNAH2, DNAH3, DNAJB4, DNAJC9, DNMT1, DOC2B, DPY19L1, DPYSL3, DSCC1, DSN1, DTL, DTYMK, DUS4L-BCAP29, DUSP1, DUSP5, DUT, DYNC2I2, E2F1, E2F2, E2F8, ECT2, EDA2R, EDNRA, EFCAB5, EFS, EME1, EMG1, EMP3, EPB41L2, EPHX1, ERCC6L, ESCO2, ESPL1, ETV1, EXO1, EXOSC9, EZH2, FABP5, FAF1, FAM111B, FAM181A, FANCA, FANCB, FANCD2, FANCI, FARSB, FBL, FBXL20, FBXO27, FBXO32, FBXO5, FEN1, FER1L6, FEZ1, FGF11, FGFBP1, FHOD3, FIGNL1, FIRRM, FJX1, FKBP5, FLCN, FLG, FNIP2, FOXM1, FOXO4, FST, FTH1, FTL, FUS, FUT4, G6PD, GADD45A, GARIN1A, GAS2L3, GAS6, GASK1B, GCLC, GCLM, GDF15, GEM, GINS1, GINS2, GINS3, GINS4, GIPC2, GJB2, GJB6, GLIPR1, GLYCTK, GMNN, GPSM2, GPX2, GSTM3, GTF2H2, GTSE1, GULP1, H1-2, H2AC13, H2AX, H2AZ1, H2BC5, H4C8, HAP1, HAS2, HAS3, HASPIN, HAT1, HAUS5, HAUS8, HELLS, HES5, HJURP, HLA-DRA, HMGA2, HMGB1, HMGB2, HMGCS1, HMGN2, HMMR, HMOX1, HNRNPA1, HNRNPA1L3, HPRT1, HROB, HSP90B1, HTD2, HTR1D, ID3, IDO1, IER3, IFITM2, IFRD1, IFT122, IGF2BP1, IGFBP3, IGFBP4, IGIP, IGSF9, IL27RA, IL32, INCENP, INHBA, INKA1, INKA2, INPP5D, IQGAP3, IRS2, ITGB3BP, ITPR1, IVL, IYD, KDR, KHK, KIF11, KIF14, KIF15, KIF18A, KIF18B, KIF20A, KIF20B, KIF22, KIF23, KIF2C, KIF4A, KIFC1, KIRREL1, KLHL13, KLK13, KNL1, KNSTRN, KNTC1, KPNA2, KRT14, KRT16, LARGE2, LBH, LDHA, LGALS1, LGI3, LIG1, LIN9, LIPG, LMNB1, LMNB2, LOC102724560, LOXL1, LOXL2, LPAR3, LPP, LRATD1, LRP8, LRR1, LRRC8C, LRRCC1, LTB4R2, LURAP1L, LY6D, LYAR, LYPD6, LZTS1, MAB21L3, MAD2L1, MAF, MAFG, MAGI2, MAMDC2, MAP2, MAP3K20, MARK4, MATN2, MCM10, MCM2, MCM3, MCM4, MCM5, MCM6, MCM7, MCM8, MCOLN2, MDC1, MDGA1, MDM2, ME1, MELK, MERTK, MEST, METTL1, METTL27, MFSD2A, MGAM, MIS18A, MKI67, MMD, MMP1, MPP2, MSH2, MST1R, MSTO1, MT-ATP8, MT-CO3, MT-CYB, MT-ND4L, MT-ND5, MT1E, MT2A, MTARC1, MTBP, MTFR2, MUC5B, MXD1, MXD3, MYB, MYBL1, MYBL2, MYL9, MYO19, MZT1, NAMPT, NASP, NBEA, NCAPD3, NCAPG, NCAPG2, NCAPH, NDC1, NDC80, NDRG4, NEFL, NEIL3, NEK2, NEMP2, NFAM1, NGFR, NIPAL1, NOL4L, NOL9, NOP56, NOPCHAP1, NOS1, NPFFR2, NPM3, NPNT, NQO1, NR1D1, NRGN, NRM, NSD2, NT5DC3, NTAQ1, NTSR1, NUDT1, NUDT11, NUF2, NUSAP1, OAS3, ODF2, OIP5, OLR1, ORC1, ORC6, OSGIN1, OXTR, PADI3, PAICS, PAK6, PANX2, PAQR5, PARPBP, PBK, PCK2, PCLAF, PCSK4, PCSK9, PDE10A, PDE6B, PDLIM2, PDPN, PDSS1, PELI2, PFAS, PGD, PGF, PHEX, PHF19, PIF1, PIGW, PIM1, PIMREG, PKDCC, PKMYT1, PLEK2, PLEKHA4, PLEKHG4B, PLEKHS1, PLIN4, PLK1, PLK4, PLP2, PMF1-BGLAP, POC1A, POGLUT3, POLA1, POLA2, POLD1, POLD3, POLE2, POLH, POLQ, POLR1E, POLR1G, PPP1R15A, PPP1R16B, PRC1, PRDM1, PRIM1, PRKN, PROB1, PROM1, PRR11, PRTFDC1, PSAT1, PSIP1, PSMC3IP, PSRC1, PTCHD4, PTGR1, PTMS, PTPRE, PTPRH, PTPRM, PTTG1, PUS7, PYCR3, RAB26, RACGAP1, RAD51, RAD51AP1, RAD54B, RAD54L, RAN, RANBP1, RARRES1, RBBP8, RBL1, RBM3, RDH10, RECQL4, RENBP, RFC2, RFC3, RFC4, RFC5, RFLNB, RGPD6, RICTOR, RILPL1, RIMKLA, RIMKLB, RIT1, RMI2, RNASE7, RNASEH2A, RNF122, RNF223, RPL10A, RPL22L1, RPL3, RPL39L, RPTN, RRAGD, RRM1, RRM2, RRM2B, RUMY2, S100A2, S100A3, S100A8, SAAL1, SACK1D, SAPCD2, SCARA3, SCNN1D, SDF2L1, SELL, SEMA3B, SERPINB11, SERPINB4, SESN2, SFR1, SGO1, SGO2, SH2D5, SHCBP1, SHISA4, SKA1, SKA3, SKP2, SLC16A14, SLC29A1, SLC35F2, SLC39A8, SLC43A3, SLC52A3, SLC6A11, SLC7A11, SLC7A4, SLC9B2, SLFN11, SLFN13, SLURP2, SMARCD3, SMC1A, SMC2, SMC4, SMIM10L2A, SMIM8, SMTN, SNCA, SNRNP25, SNRPA, SNX10, SOX7, SPACA6, SPAG5, SPC24, SPC25, SPDL1, SPIN4, SPINK5, SPNS2, SPRR2D, SQSTM1, SRCIN1, SRSF1, SRSF2, SRSF3, SRSF6, SRSF7, SRXN1, STC2, STIL, STMN1, SUV39H1, SYT11, TACC3, TALDO1, TCF19, TCF7, TCOF1, TCP11L2, TEDC1, TFRC, THAP2, THBS1, THEMIS2, THNSL2, THOP1, TICRR, TIMELESS, TIPE1, TIPIN, TK1, TKT, TMEM106B, TMEM132B, TMEM220, TMEM225B, TMEM260, TMEM35A, TMEM52B, TMEM97, TMPO, TMPRSS4, TNC, TNFRSF10C, TNFRSF6B, TNFRSF9, TNFSF9, TNS4, TOGARAM1, TOMM40, TONSL, TOP2A, TP63, TPX2, TRAF1, TRAIP, TRIB3, TRIM47, TRIM59, TRIM65, TRIM7, TRIM73, TRIP13, TROAP, TSPAN7, TTC27, TTC28, TTK, TUBA1B, TUBA1C, TUBA4A, TUBB, TUBB4B, TXNRD1, TYMS, UACA, UBE2C, UBE2S, UBE2T, UGT8, UHRF1, ULBP1, URB2, USP1, VLDLR, VRK1, VSNL1, VSTM5, WDHD1, WDR4, WDR62, WDR76, WNT5A, XAF1, XRCC2, XRCC3, ZBED2, ZC3H6, ZFHX2, ZFP90, ZGRF1, ZMAT3, ZNF10, ZNF135, ZNF175, ZNF296, ZNF367, ZNF382, ZNF497, ZNF548, ZNF616, ZNF66, ZNF667, ZNF674, ZNF695, ZNF782, ZNRF3, ZSCAN2, ZWILCH, ZWINT
Column: mmc4.xlsx-Female_Differential_Expression-SYMBOL

Genes (198): ABCA13, ACCS, ACSBG1, ADAMTS1, AJAP1, ALOX15B, AMIGO2, ANGPTL4, ANK1, ANXA10, AOX1, ARHGAP26, ARL4A, ASAH2, ATP13A4, BCAR3, BIRC3, C1QTNF1, C1R, CALB2, CALML3, CAV1, CAVIN2, CCBE1, CCDC3, CCDC78, CCL20, CORO2B, CPA4, CRABP2, CSPG4, CTSV, CWH43, CX3CL1, CXCL1, CXCL10, CXCL6, CXCL8, CXCR5, CYP1B1, CYP24A1, DISP3, DLK2, DNAL1, DNER, DSC2, DTNA, DUOX2, DUSP1, DUSP8, EFCAB13, ELAPOR1, FAM181A, FBF1, FBN1, FBXO32, FGF5, FILIP1L, FKBP5, FLRT2, FMO4, FOS, FOXJ1, FSIP1, FSTL3, GBP2, GBP6, GDPD5, GLIPR1, GMPR, GPRC5B, GXYLT2, HAS2, HHAT, ICAM1, IGFN1, IL19, IL1B, IL23A, IL24, IL33R, ISYNA1, KALRN, KCNN4, KLF9, KRT24, KRT6C, KRT75, LFNG, LIF, LOXL4, LRRC75A, LTBP2, LY6D, MAB21L3, MAOA, MAP1B, MATN2, MMP1, MMP10, MMP13, MMP2, MMP28, MORN1, MRGPRX3, MT1E, MT2A, MUC5B, NDRG4, NEDD9, NEFM, NEU4, NGFR, NHSL2, NKD1, NRCAM, OLR1, OR2I1, PAMR1, PAPPA, PCLO, PER1, PER3, PGLYRP4, PHACTR3, PI3, PLAU, PLD1, PPP1R12B, PPP1R16B, PPP2R2B, PROM1, PTHLH, RAET1L, RASSF10, RBP1, RFX2, RGS2, RORA, RPL36A-HNRNPH2, SAA1, SBSN, SCNN1G, SEMA6A, SEMA7A, SERPINB4, SERPINE1, SHISA2, SLC1A4, SLC26A2, SLC6A15, SLC6A2, SLC7A2, SLC7A4, SLC7A5, SNRPD1, SOBP, SORCS2, SPRR2A, SPRR2D, SPTSSB, ST20-MTHFS, ST6GALNAC5, STC1, STX11, SYBU, TECPR2, TFCP2L1, TFPI2, TGM1, THY1, TIGAR, TINCR, TLCD5, TLR1, TLR5, TMPRSS11A, TMPRSS11D, TMPRSS13, TNC, TNF, TNFRSF6B, TNFRSF9, TNS4, TP53AIP1, TP73, TRAF1, TRIM66, TRPV3, TSC22D3, TSGA10, TSPAN4, TUBA1A, UQCC5, VSTM2L, WNT7A, ZNF652, ZNF704
Column: mmc5.xlsx-Male_Differential_Expression-ENSEMBL

Genes (199): ABCA13, ACCS, ACSBG1, ADAMTS1, AJAP1, ALOX15B, AMIGO2, ANGPTL4, ANK1, ANXA10, AOX1, ARHGAP26, ARL4A, ASAH2, ATP13A4, BCAR3, BIRC3, C1QTNF1, C1R, CALB2, CALML3, CAV1, CAVIN2, CCBE1, CCDC3, CCDC78, CCL20, CORO2B, CPA4, CRABP2, CSPG4, CTSV, CWH43, CX3CL1, CXCL1, CXCL10, CXCL6, CXCL8, CXCR5, CYP1B1, CYP24A1, DISP3, DLK2, DNAL1, DNER, DSC2, DTNA, DUOX2, DUSP1, DUSP8, EFCAB13, ELAPOR1, FAM181A, FBF1, FBN1, FBXO32, FGF5, FILIP1L, FKBP5, FLRT2, FMO4, FOS, FOXJ1, FSIP1, FSTL3, GBP2, GBP6, GDPD5, GLIPR1, GMPR, GPRC5B, GXYLT2, HAS2, HHAT, ICAM1, IGFN1, IL19, IL1B, IL23A, IL24, IL33R, ISYNA1, KALRN, KCNN4, KLF9, KRT24, KRT6C, KRT75, LFNG, LIF, LOXL4, LRRC75A, LTBP2, LY6D, MAB21L3, MAOA, MAP1B, MATN2, MICOS10-NBL1, MMP1, MMP10, MMP13, MMP2, MMP28, MORN1, MRGPRX3, MT1E, MT2A, MUC5B, NDRG4, NEDD9, NEFM, NEU4, NGFR, NHSL2, NKD1, NRCAM, OLR1, OR2I1, PAMR1, PAPPA, PCLO, PER1, PER3, PGLYRP4, PHACTR3, PI3, PLAU, PLD1, PPP1R12B, PPP1R16B, PPP2R2B, PROM1, PTHLH, RAET1L, RASSF10, RBP1, RFX2, RGS2, RORA, RPL36A-HNRNPH2, SAA1, SBSN, SCNN1G, SEMA6A, SEMA7A, SERPINB4, SERPINE1, SHISA2, SLC1A4, SLC26A2, SLC6A15, SLC6A2, SLC7A2, SLC7A4, SLC7A5, SNRPD1, SOBP, SORCS2, SPRR2A, SPRR2D, SPTSSB, ST20-MTHFS, ST6GALNAC5, STC1, STX11, SYBU, TECPR2, TFCP2L1, TFPI2, TGM1, THY1, TIGAR, TINCR, TLCD5, TLR1, TLR5, TMPRSS11A, TMPRSS11D, TMPRSS13, TNC, TNF, TNFRSF6B, TNFRSF9, TNS4, TP53AIP1, TP73, TRAF1, TRIM66, TRPV3, TSC22D3, TSGA10, TSPAN4, TUBA1A, UQCC5, VSTM2L, WNT7A, ZNF652, ZNF704
Column: mmc5.xlsx-Male_Differential_Expression-SYMBOL

Genes (181): A2ML1, ABCA13, ADAM28, ADAMTS1, ADIRF, ADRA1B, ALOX15, ALOX15B, ANGPTL4, ANXA10, AQP3, ARHGAP4, ARHGEF39, ATP13A4, BCAR3, BCL2L15, BIRC3, C1QTNF1, CALB2, CALML3, CAPS, CARF, CAVIN2, CCBE1, CCL20, CDH6, CFAP157, CGNL1, CLDN9, CNTNAP3B, COL7A1, CPA4, CPXM2, CRABP2, CSTB, CWH43, CXCL1, CXCL6, CXCL8, CYB5R2, CYP1B1, CYP24A1, DAB2, DISP3, DLK2, DMXL1, DNAH11, DNALI1, DNER, DSC2, DUSP1, ELAPOR1, FAT4, FBN2, FILIP1L, FKBP5, FLRT3, FREM2, FSTL3, FYN, GBP4, GBP6, GLUL, GMPR, GTF2H2, GUCY1A1, HAS2, HBEGF, HEPHL1, HMCN1, ICAM1, ID2, IL1A, IL1B, IL23A, IL33R, IL36G, IL6R, ITPR2, IVL, JAG2, KALRN, KIAA1549L, KIF18B, KLF9, KLK12, KLRG2, KRT24, KRT6C, KRT75, KRTAP2-3, L1CAM, LDLRAD3, LFNG, LIF, LIME1, LMF1, LMO3, LY6D, MAB21L4, MAP2K6, MATN2, MDC1, MMP1, MMP10, MMP13, MMP9, MROH6, MT1E, MT2A, MUC1, NDRG4, NEFM, NGFR, NOTCH4, NPAS2, NRCAM, OLR1, PCDHGA10, PER1, PER3, PGC, PHACTR3, PHLDA1, PLAU, PLBD1, PLEKHB1, PPP1R16B, PRDM16, PSCA, PSTPIP2, PTHLH, QRICH2, RAP1GAP2, RARRES1, RBP1, SAA1, SCNN1G, SEPTIN5, SERPINB4, SERPINE1, SFTPB, SLC26A2, SLC2A12, SLC7A2, SLC7A4, SLC7A5, SNAI2, SPOCD1, SPRR2A, SPRR2D, SPTSSB, SRGAP3, SUSD2, SYT8, TAGLN3, TBCE, TEF, TFCP2L1, TGM1, TMEM255A, TMEM63C, TNFRSF9, TNIK, TNS2, TNS4, TRAF1, TRPV3, TSC22D3, TUBA1A, UCN2, VGLL3, VSIG1, VSNL1, VSTM2L, WNT7A, XYLB, ZC3H12C, ZNF66, ZNF791, ZNF814
Column: mmc5.xlsx-Female_Differential_Expression-ENSEMBL

Genes (182): A2ML1, ABCA13, ADAM28, ADAMTS1, ADIRF, ADRA1B, ALOX15, ALOX15B, ANGPTL4, ANXA10, AQP3, ARHGAP4, ARHGEF39, ATP13A4, BCAR3, BCL2L15, BIRC3, C1QTNF1, CALB2, CALML3, CAPS, CARF, CAVIN2, CCBE1, CCL20, CDH6, CFAP157, CGNL1, CLDN9, CNTNAP3B, COL7A1, CPA4, CPXM2, CRABP2, CSTB, CWH43, CXCL1, CXCL6, CXCL8, CYB5R2, CYP1B1, CYP24A1, DAB2, DISP3, DLK2, DMXL1, DNAH11, DNALI1, DNER, DSC2, DUSP1, ELAPOR1, FAT4, FBN2, FILIP1L, FKBP5, FLRT3, FREM2, FSTL3, FYN, GBP4, GBP6, GLUL, GMPR, GTF2H2, GUCY1A1, HAS2, HBEGF, HEPHL1, HMCN1, ICAM1, ID2, IL1A, IL1B, IL23A, IL33R, IL36G, IL6R, ITPR2, IVL, JAG2, KALRN, KIAA1549L, KIF18B, KLF9, KLK12, KLRG2, KRT24, KRT6C, KRT75, KRTAP2-3, L1CAM, LDLRAD3, LFNG, LIF, LIME1, LMF1, LMO3, LY6D, MAB21L4, MAP2K6, MATN2, MDC1, MMP1, MMP10, MMP13, MMP9, MROH6, MT1E, MT2A, MUC1, MYH16, NDRG4, NEFM, NGFR, NOTCH4, NPAS2, NRCAM, OLR1, PCDHGA10, PER1, PER3, PGC, PHACTR3, PHLDA1, PLAU, PLBD1, PLEKHB1, PPP1R16B, PRDM16, PSCA, PSTPIP2, PTHLH, QRICH2, RAP1GAP2, RARRES1, RBP1, SAA1, SCNN1G, SEPTIN5, SERPINB4, SERPINE1, SFTPB, SLC26A2, SLC2A12, SLC7A2, SLC7A4, SLC7A5, SNAI2, SPOCD1, SPRR2A, SPRR2D, SPTSSB, SRGAP3, SUSD2, SYT8, TAGLN3, TBCE, TEF, TFCP2L1, TGM1, TMEM255A, TMEM63C, TNFRSF9, TNIK, TNS2, TNS4, TRAF1, TRPV3, TSC22D3, TUBA1A, UCN2, VGLL3, VSIG1, VSNL1, VSTM2L, WNT7A, XYLB, ZC3H12C, ZNF66, ZNF791, ZNF814
Column: mmc5.xlsx-Female_Differential_Expression-SYMBOL

Paper: PMC12882664 (part 2 of 2)
